Paper: PMC13747462
Source: Rummagene, which extracts columns of genes from supplementary tables. Genes are given as human symbols even where the study used another organism, and not in the table's order.

Column: v1.xml-Table_2-Lab_tests
Genes (5): ACE, CRP, ESR1, GOT1, GPT
